Paper: PMC4289115 (part 4 of 16)
Source: Rummagene, which extracts columns of genes from supplementary tables. Genes are given as human symbols even where the study used another organism, and not in the table's order.

Column: NIHMS636733-supplement-1.xlsx-Supplementary_Table_7-Unnamed_80
Caption: We searched publically available databases, published reports, and our unpublished sequencing data (**Supplementary Table 1**)
Genes (102): ARPC3 ASNS ATP5F1E BAZ2B BCR BOLA3 BSDC1 BUD13 CADPS2 CASP8AP2 CAT CCT2 CDC25A CDK12 CDKN1A CDS1 CHMP2B CKMT2 CLIP1 COL26A1 CPA3 CPNE7 CRMP1 CUL4B CYP1B1 DBF4 DDX3Y DGKZ DHRS3 DKK3 DLK2 DTYMK DYRK1B EEF1E1 EIF3B EIF3M EMP3 ERAP1 ERC1 FAF1 FBXO4 FBXO46 FKBP7 FLNB FOXO3 GABBR2 GCH1 GPR65 GPX1 GRB10 HBP1 HLF HMGB3 HNRNPUL1 HOXB5 HSD17B4 HSPB8 IFI44 IFI6 IGF2R IRS1 ITIH5 JAK3 KDM4B KDR KIF5A KIF5C KLF11 KLF6 KLHDC8A LMO1 LPCAT1 LY6D MAFB MAGIX MAP3K3 MAT2A MGMT MRPS2 MTHFR MX2 NDN NTS POLB PPARG PRICKLE1 PSMB4 PTPRS RIOK3 RSRP1 S100A14 SEC61G SLC25A5 SLC3A2 SLC43A3 SPART TIAL1 TNFRSF19 TNS1 TRMT13 VEGFA ZDHHC7

Column: NIHMS636733-supplement-1.xlsx-Supplementary_Table_7-Unnamed_81
Caption: We searched publically available databases, published reports, and our unpublished sequencing data (**Supplementary Table 1**)
Genes (104): ABHD17A AQP3 ARPC5 ASTN2 ATP5PB BCAS2 BDH1 BST1 BTBD7 CALML5 CBX3 CCDC186 CCT3 CCT7 CD40 CDC42 CDK18 CEACAM5 CELA1 CIRBP CLN3 CLTC CPA4 CPSF1 CS CUL5 CYYR1 DBI DHRS2 DLC1 DLX6 DMXL1 DNM2 EBNA1BP2 EEF2 EIF5A ELMO1 EMP1 ENDOD1 ENGASE ERCC2 ERLIN2 FCRL2 FEN1 FLI1 FOS FRAS1 GAL GDI2 GFPT2 GPRC5C GSDMD HBEGF HES1 HNRNPR HSBP1 HSPBP1 HTT ID1 IFI44L IFIT1 IFNA5 IL12B INPP5K ISYNA1 ITPKB KCNC1 KHK KIF5C KLF15 KLK1 KLK12 KRT23 KRT34 LIMK1 LRP12 MAOB MAP2K6 MAPK3 MBNL2 MLH1 MSL1 MVK MXD3 NEBL NOL4L NUP62CL PON2 PPP2R1A PRKD1 PSMC6 RAF1 RNASE4 SEPHS1 SLC1A4 SMURF2 SND1 SORT1 SPRR1A TMEM165 TNS3 TPM1 XPOT ZKSCAN1

Column: NIHMS636733-supplement-1.xlsx-Supplementary_Table_7-Unnamed_82
Caption: We searched publically available databases, published reports, and our unpublished sequencing data (**Supplementary Table 1**)
Genes (105): ARAF ASF1A ATAD2B ATP5MC2 BCL7B BDP1 BTG1 CAMK2G CCDC14 CCT4 CCT8 CDC42BPA CDC42BPB CDK5RAP3 CEACAM6 CHIC1 CLPP CMTM6 CNN3 CPB2 CRCP CTSF DAZAP2 DCK DDAH1 DHX9 DMXL2 DPT DPYSL2 EDRF1 EFEMP1 EIF2S2 EMID1 EN2 ENDOG EPB42 EPN1 ERCC3 ESF1 FAM13A FERMT2 FLT4 FN1 FREM2 FUT4 GALNT12 GINS1 GK3 GRM2 GSTM2 HEG1 HHAT HMCES HSF1 HSPH1 HTR1B HYOU1 ID2 IFI6 IFNGR1 IGF1R INPP5D IQGAP1 ITGA6 KCNK3 KLF4 KLK10 KLK14 KLK6 KRT17 LAT2 LDHC LILRA6 LIMK2 LRIG1 LRRC59 MAML3 MAP3K1 MAST3 MBD3 MEF2C MLH3 MTPN MXRA8 MYBPC3 NEFL NXT2 PLAAT4 PPTC7 PRDX3 PTGS1 RLN2 RORA SETDB1 SLC25A6 SNX10 SPATS2 SPRR1B TANK TNS3 TRAM2 TSPOAP1 TUFT1 YARS1 ZMYND8

Column: NIHMS636733-supplement-1.xlsx-Supplementary_Table_7-Unnamed_83
Caption: We searched publically available databases, published reports, and our unpublished sequencing data (**Supplementary Table 1**)
Genes (103): ADGRE1 ARCN1 ARK2C ATF2 ATP5PO BEND3 BIRC3 BYSL BZW2 C4orf33 CANT1 CCT5 CD164 CDC6 CDO1 CEACAM7 CHPT1 CKMT2 CLPX CNBP CNOT2 CPS1 CRYGB CX3CL1 DCAF6 DEF8 DEK DMD DNAH12 DNAJC9 DPYS DUSP5 EIF2S1 EIF2S3 ENO2 ERC2 ERCC4 EREG ETNK1 EVI5L FGF5 FNDC8 FOXN3 FRK GAB2 GCNT1 GLMN GLO1 GSTO1 GTF2E2 HERC5 HTATIP2 ICA1 ID2 IFI30 IFIH1 IFT57 IGF2R IL1R1 ITGA1 ITLN1 KCNN1 KCNN4 KLK2 KRT15 KRT2 KRT33B LDB3 LDLR LENEP LMO3 MAD2L1 MAGEA6 MAK MAST3 MC5R MEGF8 MLANA MMS19 MTCL1 MYL9 MYO1E NCOA3 NME5 ODAM PRDX1 PTOV1 PTS R3HCC1L RDH10 SACK1H SCD SFI1 SLC61A1 SP140L SSR1 ST13 TAF10 TGFBI TSC22D3 UBE2D1 ULK1 ZNF277

Column: NIHMS636733-supplement-1.xlsx-Supplementary_Table_7-Unnamed_84
Caption: We searched publically available databases, published reports, and our unpublished sequencing data (**Supplementary Table 1**)
Genes (101): ACKR3 ARF1 ATF4 ATG12 BGLAP BIRC5 BORCS7 CARD14 CCDC90B CCT8 CD2AP CDC7 CEBPA CERK CITED2 CLN3 CNN3 CNOT4 CNOT7 CRABP1 CSF2 CXCL8 DCP2 DENND2A DMAC2L DNAJB14 DNAJC3 DPYSL3 DSG1 DUT EIF3A EIF5 ENTPD5 EPB41L4B ERCC5 ESM1 ETS2 EXO5 EXOC5 EYA3 FBXL14 FILIP1L FOXL2 FRMD6 FZD1 GADD45B GDF15 GLRX GRB2 GTF2H5 GUCY1A1 H2AC6 HPGD ICAM3 IFI16 IFIT1 IGBP1 IGF1R IGSF3 ITGB3BP ITPKB JCHAIN KCTD12 KLK5 KRT34 LETM1 LFNG LGMN LIF MAP2K6 MAPRE1 MEGF8 MGAT1 MLYCD MMP1 MNAT1 MRPL28 NBAS NCR3 NCS1 NMNAT2 OSBPL3 PLPPR1 PROSER2 PTPN12 RAB4A RAD21 RFX5 ROBO2 SERGEF SMARCA1 SPTSSA SUB1 SUN2 TAPBP TGOLN2 TMEM267 TMT1A TUFT1 UBE3B WIPF1

Column: NIHMS636733-supplement-1.xlsx-Supplementary_Table_7-Unnamed_85
Caption: We searched publically available databases, published reports, and our unpublished sequencing data (**Supplementary Table 1**)
Genes (103): ARF3 ATG12 ATIC ATP6V1D BID BLVRB C11orf21 CACUL1 CASP7 CCAR2 CCN5 CD19 CD79B CDCA7 CEBPD CFL2 CLDN1 CLPX CNTN1 COBLL1 COQ7 CRYAA CYC1 CYP11A1 DCTN4 DEPDC1 DIO3 DNAJC21 DPP4 DR1 DSG3 EFEMP1 EIF3I EMP1 EPB41L4A ERG ETV1 EXPH5 EXTL2 F3 FECH FOSL2 FRMD1 FST GADD45G GCHFR GLS2 GNE GTF2A2 GTF3C1 H2AC17 HERPUD1 HSD17B11 IDS IFIT5 IGFBP2 IL27RA IL6ST ING2 ITSN1 JAK1 KLF2 KLK8 LHX4 LIF LILRA4 LILRA6 LPL LRCH1 LRG1 MAP3K14 MARCKS MMP20 MMP28 MNT MPG MRPS12 MTHFR MUC16 NCKAP1L NFIA NKX6-1 NOL4 NUTM2B OSBPL6 PTS RAF1 RBM39 SATB1 SCD SLC2A3 SMARCC1 SPDL1 SRPK1 SUMO1 TCF25 TLN1 TMT1A TNNT1 UBE2H UFM1 VSIR ZBED8

Column: NIHMS636733-supplement-1.xlsx-Supplementary_Table_7-Unnamed_86
Caption: We searched publically available databases, published reports, and our unpublished sequencing data (**Supplementary Table 1**)
Genes (100): ARF4 ATIC ATM ATP6V1G2 BMP1 BMP8B CAST CCNA2 CD1B CDCA7L CHFR CMBL CNNM4 COG5 COPA COX10 CRYM CYCS CYP11B2 DDX1 DLAT DLGAP5 DNAJC3 DPY19L4 DTL DTNB EFNB1 EIF3K EMSY EPHX2 ETS1 ETV1 ETV2 F7 FEM1B FOXD1 FUCA1 FUT5 GATAD2A GFRA1 GNE GOLM1 GTF3C3 H2AZ2 H2BC12 HDHD5 HSD3B1 HYAL3 IFITM1 IGF2R IGFBP4 ILK IMPDH2 INA INTS9 JPH3 JUNB KAT5 KREMEN2 KRT15 LAMP3 LHX6 LILRA6 LILRB4 LRRC15 LRRC37A LSS MAP3K8 MED1 MOGS MORC1 MRE11 MT3 MTHFR MTOR MUC13 MUC4 NDN NFIC NOS1 NRCAM PAG1 PRXL2A RAB3D RALY RO60 RPL24 SCGN SDC4 SMG7 SOD2 SRSF8 TCAF1 TCTN1 TIMP2 TLCD3A TLCD3B TMSB10 UGT1A6 WWTR1

Column: NIHMS636733-supplement-1.xlsx-Supplementary_Table_7-Unnamed_87
Caption: We searched publically available databases, published reports, and our unpublished sequencing data (**Supplementary Table 1**)
Genes (99): ARFGAP2 ARMH3 ATM ATP11A ATXN10 BMP4 BOLA3 CAV2 CCNB1 CD1C CDC16 CDK2 CEP250 CHMP3 CNOT7 CNTROB COL16A1 COX11 COX6A2 CSTB CYP17A1 DBI DDIAS DDX46 DNM3 DTX2 DTYMK DUSP5 DYNLT3 EIF3L EPHX3 ETV4 EZR F13A1 FAM117A FANCA FLOT2 FOXJ3 G0S2 GBP3 GDF15 GFUS GLA GNG11 GPX2 H3C10 HSPA2 IFT57 IGFBP5 ING2 INPP5D INSR IRF8 ITGB7 KCNAB3 KCNH3 KCNK1 KRT32 KRT5 LANCL2 LIPE LMO1 MACROH2A1 MAGEB3 MAL2 MAPK8 MED24 MGLL MINDY2 MON1B MRE11 MRPL58 MXD3 MXRA8 MYH2 MYH7 NAPA NCR3 NDUFS1 NOS1 NPC1L1 NRN1 PAPPA RANBP1 RBM24 RPL27 SEC13 SERPINF1 SOX13 SPAG4 SPMIP4 SSR3 THADA TM9SF4 TMEM52B TMSB4X YPEL2 ZC2HC1A ZFYVE16

Column: NIHMS636733-supplement-1.xlsx-Supplementary_Table_7-Unnamed_88
Caption: We searched publically available databases, published reports, and our unpublished sequencing data (**Supplementary Table 1**)
Genes (99): ARFIP1 ATP11B AVP BNIP3L BOP1 C10orf88 CBR1 CCDC71L CCNB2 CD1E CDC25B CDK5RAP2 CEP170B CEP350 CLDN4 COL2A1 COPB1 COQ7 COX15 COX7A2L CTH CYP21A2 DDIT4 DEK DIPK1A DNAJC15 DUSP6 DYNC1I1 E2F1 E2F7 EIF4A1 ERAP2 ETV5 ETV6 F2RL1 FBN1 FBRSL1 FLRT3 FOXA1 FSTL3 GABRA3 GFOD1 GJB2 GNB4 GPATCH2L GPX3 GREM1 H2AZ1 H2BC12L HOXA7 IDH1 IGF1R IL24 IMPA2 INPP5F IQGAP1 ISCU ISG15 KCNK3 KCNK5 KDELR2 LCAT LILRA4 LIMD1 LMAN1L LONRF2 LY75 MAN2B2 MAP3K1 MASTL MELK MKRN3 MORC3 MSH2 MXRA8 MYL9 NAPG NAV3 NDP NEK9 NGFR NR0B2 NRXN1 NUCKS1 PCDH17 REG3G RFC4 RPL31 SEC24D SLC16A14 SOX9 STAG1 STARD4 TNFAIP3 TNNT1 TYR UQCC3 ZFYVE1 ZMYND8

Column: NIHMS636733-supplement-1.xlsx-Supplementary_Table_7-Unnamed_89
Caption: We searched publically available databases, published reports, and our unpublished sequencing data (**Supplementary Table 1**)
Genes (97): ADGRL1 ARHGEF3 ATP13A3 ATP5F1A AZIN1 BPGM BTBD7 CCDC149 CCND1 CD2AP CDC6 CDT1 CFAP68 CHD1L CLIC1 COPS2 COX10 COX17 CP CPN1 CTSO CYP2A6 DDT DENND4C DOCK1 DYNC2H1 DYRK2 E2F8 EDAR EHD2 EIF4B ENTREP1 EVI2A EWSR1 F3 FAT2 FBRS FBXL18 FBXO11 FNBP1L FSTL3 FZD2 GBA3 GINS2 GLIPR1 GPER1 GRAMD2B GSTT2 HSD17B11 IDH3A INPP4B IREB2 ITGA6 ITGA8 ITGAL ITGB1 KCNN4 KCNQ1 KIF11 LAMTOR5 LCP1 LRCH1 LRG1 MAGEA12 MAP4K1 MERTK METRNL MMD MMP1 MPPED1 MSH3 MYL9 MYOM2 NDNF NEU3 NOP9 NR1D2 NTF3 NUDT11 NUDT4 NYNRIN PCDH7 RHEB RHOV RLIG1 RPS19 SEL1L3 SLC16A9 SPINT1 STAMBP STC2 TNFRSF17 TRAF3IP2 TRIQK UBXN1 ZKSCAN1 ZNF512B

Column: NIHMS636733-supplement-1.xlsx-Supplementary_Table_7-Unnamed_90
Caption: We searched publically available databases, published reports, and our unpublished sequencing data (**Supplementary Table 1**)
Genes (96): ARID4B ATP1B3 ATP5PB BARD1 BBLN BRAF BYSL CCNE1 CD47 CDK16 CEBPZ CHD4 CLTC COX11 COX4I1 CPD CPS1 CSRNP1 CXCL2 CYP2C9 DERA DFFA DRAP1 DYNC2LI1 EBP EDIL3 EHD4 EHF EIF4EBP1 EMSY EXOC6B EXT1 FBXL19 FBXO24 FCGBP FERMT2 FOS FUBP1 FZD7 GFAP GLA GMFG GPR173 GUCY1B1 HCLS1 HDAC9 HDGF HSPBAP1 IFI30 INPP5F ISL1 ITGB2 ITGB6 ITGB7 ITSN2 KCTD12 KCTD9 KIF2A KRAS LETM1 LPL LRIG1 MAGEA6 MAP4K1 MEGF8 METTL26 MMP10 MOB3C MPV17 MSH4 MYC NAALADL1 NCR3 NDOR1 NIBAN1 NMBR NOPCHAP1 NOS1 NRXN1 NUFIP2 OAS1 OLFML2A PDGFA RPS24 SAMD8 SDCBP SLC16A1 SLC35D3 SLC60A1 SPINT2 STK4 TAF11 TRAM1 TUBB TXNIP VASP

Column: NIHMS636733-supplement-1.xlsx-Supplementary_Table_7-Unnamed_91
Caption: We searched publically available databases, published reports, and our unpublished sequencing data (**Supplementary Table 1**)
Genes (99): ANAPC15 ARIH2 ATP5F1A ATP5MC2 BAX BTBD19 CCNE2 CCNYL1 CD79B CDK6 CENPK CHMP1B COBLL1 COX15 CPNE3 CRBN CST6 CYB5A CYP2D6 DGAT1 DHX29 DUSP4 EDN1 EEF1A1 EID2 EIF1AY EIF6 EMC8 EMP2 EXT2 FABP3 FBLIM1 FBXO44 FCGR2A FEZ1 FGF1 FH FOXA2 GADD45A GFI1 GNL2 GPR162 GREB1 H1-2 HERC5 HIPK1 IFRD1 IFT140 IGF2BP2 INSIG2 IRS1 ITPKB JAM2 JUN KCNH2 KCNN3 KIF2C KLF1 KLF10 LLGL1 LTC4S LYL1 MAG MAGEB1 MAPK10 MC2R MICU1 MLXIPL MMP9 MOSMO MPZL2 MSH5 MYCN NCR3 NELL2 NOS1 NOS2 NPBWR2 NUDT21 NUP37 OLFML2A OR3A3 PCDH9 PDLIM3 POFUT4 RPS25 SAT1 SDHB SLC39A8 SNAI2 SREBF2 STK26 TANK TC2N TOR4A TSPOAP1 TUBB4B TUFT1 UBE2E1

Column: NIHMS636733-supplement-1.xlsx-Supplementary_Table_7-Unnamed_92
Caption: We searched publically available databases, published reports, and our unpublished sequencing data (**Supplementary Table 1**)
Genes (101): AGO2 ARL1 ATP5PB BAZ1B BKGD BTF3 BZW2 CARD19 CCNF CCPG1 CDC123 CDKL3 CENPV CIDEC COL28A1 COX17 COX5A CPOX CREBL2 CTC1 CYFIP2 CYP3A4 DHX16 DLG1 DMAC2L DUSP6 EDN2 EEF2K ELOVL6 EPHA2 EPHX1 FANCA FBXO44 FBXO46 FGF21 FGL2 FKBP1B FLNC FUT6 GALNT11 GAS1 GLRX GPATCH4 GPR55 H2AC6 HMGA1 IGBP1 IL21R IL4R IRF7 IRX5 JAK1 KANK1 KAT2B KCNK1 KDM5D KIF5B KLF6 KMT2A KRABD3 LPAR2 LRRC31 LRRC61 MAN1C1 MANEAL MAPK4 MATN2 MCF2 MMP11 MMP15 MRPL42 MSH6 MYH2 NALF2 NCAPH2 NDNF NEK7 NES NOX5 NPHS1 NRG1 NUTF2 ODF2 P2RX1 PALM PCP4 PDLIM5 RIDA RITA1 RPS27 SDHA SLC25A5 SLITRK6 SNX1 SREK1IP1 THAP8 TMEM156 TXNDC5 UBA1 UQCRC2 VPS35L

Column: NIHMS636733-supplement-1.xlsx-Supplementary_Table_7-Unnamed_93
Caption: We searched publically available databases, published reports, and our unpublished sequencing data (**Supplementary Table 1**)
Genes (100): ARK2N ARL2BP ATP5PF ATP6AP2 BBC3 BTF3L4 CCN5 CD164 CD24 CDC20 CDKN1B CEP19 CINP COLEC12 COX4I1 COX5B CPSF4 CREG1 CX3CR1 CYP21A2 CYTH4 DLD DPF2 DRC3 DTD2 DUSP7 EGR1 EIF4G1 ENO1 ENPP1 ERBB2 ESPL1 FAM174B FANCC FERMT1 FGFR3 FHL3 FKBP1A FOS FZD6 FZR1 GALNT3 GATA2 GNG11 GPR37L1 HCFC1 HNRNPC HS3ST3A1 IKZF2 IL7R IRF9 ITGB4 JAK2 KAT2B KCNN4 KHDRBS3 KIFAP3 KLC1 KRT23 KRT6B LPCAT3 LSM14B MACROH2A1 MAT2A MCF2L MEPE MGLL MKRN3 MMP13 MMP17 MPZL2 MRTO4 MTOR NAV3 NEFH NF1 NFATC4 NGF NKAPD1 NR0B2 NRIP1 NSUN6 OGT OPN3 PCDHB1 PDE6B PDZK1 PECAM1 RPS5 RUBCN SEC11C SLC35A2 SNAP91 SOCS5 SPACA9 ST14 TIPARP TMEM39A UAP1 UBC

Column: NIHMS636733-supplement-1.xlsx-Supplementary_Table_7-Unnamed_94
Caption: We searched publically available databases, published reports, and our unpublished sequencing data (**Supplementary Table 1**)
Genes (99): ADGRA2 ANOS1 ARL5A ATP5MF ATXN3 BCAT1 BTG1 C18orf32 C5AR2 CD36 CDC23 CEBPZ CEP57 CFAP47 CIRSR COPB2 COX6A1 CRADD CRTAP CYP27A1 DAO DENND2B DNAJA3 DPM1 DUSP9 EIF5A2 EMC8 EPHB3 ERCC6L ESR1 EXO1 FAM234B FANCD2 FEZF2 FGF13 FGGY FLNA FMN2 FOSB G0S2 GAA GALNT7 HAS2 HIP1 HPRT1 HSD17B2 ING4 ISG15 ISOC2 JMJD1C KCNAB1 KCTD12 KIAA0930 KLHDC3 L3HYPDH LAMC2 LANCL2 LASP1 LRP3 LYRM4 MAGEA10 MCM10 MERTK MKRN3 MMP1 MMP15 MSANTD2 MSMO1 MUS81 MXD3 MYO7B NARS1 NDOR1 NFIL3 NIPSNAP2 NKX2-5 NME5 NOS1 NTF3 NTNG1 PAK1 PAK1IP1 PCYT1B PEG3 PHACTR2 PIK3C2B PROSER2 RFLNB RRP1B SH3BP5 SLC35B1 SPARC SSTR2 TMEM268 TMEM65 TRIP13 UBE2B UBE2I XPC

Column: NIHMS636733-supplement-1.xlsx-Supplementary_Table_7-Unnamed_95
Caption: We searched publically available databases, published reports, and our unpublished sequencing data (**Supplementary Table 1**)
Genes (100): ARL6IP5 ATP5PO AURKA BCCIP BTG3 C11orf71 CD46 CDC16 CDC45 CEPT1 CERS6 CITED2 COPZ2 COX20 COX5A COX6A2 CREB1 CSDE1 CYP19A1 CYP2C9 DCLK2 DNAJB9 DVL1 EAPP ELSPBP1 EPHB6 ERP29 ETV5 EZH2 FAM174C FANCE FGF9 FH FLT1 FNBP4 FUS FUT4 GALNT10 GART GAS1 GEM GPR4 GPRIN1 HBE1 HLA-B HNMT HSP90AB1 HSPA2 ITK JAK2 KAT2B KCNJ15 KCNN4 KDM6A KHDRBS3 KLHL23 KRT4 LAP3 LBR LGMN LIMD1 MAD2L1 MALT1 MDFI MED24 MMAA MMP10 MMP11 MUTYH MYO5B MYOC MYOZ1 NAT2 NCAPD2 NELL2 NFKBIA NME6 NMRK1 NOX5 NPHS1 NUP160 NYNRIN OPCML PANK3 PBK PDE11A PELI2 PHLDA1 PLA2G10 SEPHS1 SLC12A2 SNRPB2 SPSB1 ST6GAL2 STT3A TRPC5 TSLP UBE2H UBE2J1 ZBED1

Column: NIHMS636733-supplement-1.xlsx-Supplementary_Table_7-Unnamed_96
Caption: We searched publically available databases, published reports, and our unpublished sequencing data (**Supplementary Table 1**)
Genes (98): AREL1 AURKB BCKDHB BMAL2 BUB1 C19orf44 CACNA2D4 CD55 CDC20 CDC6 CH25H CHI3L1 CLEC2B CORO2A COX5B COX6B1 CRIM1 CSGALNACT1 CYP2J2 CYP4F2 DCT DDIAS DMAC2L DNAJC15 DRC4 DYNLT3 EED ELAPOR1 ENPP2 EPHX2 ETFA FABP3 FAM107B FANCF FLI1 FOXO4 FYB1 FZD7 GALNT12 GARRE1 GEMIN4 GINS1 GPRC5D GREB1 HCLS1 HIKESHI HLA-C HNRNPA0 HSPA4 IFI27 ITPR1 JMJD1C KCNJ4 KLF6 KPNA5 LAMA3 LCK LILRA2 LPL LRG1 MAP4 MAP7 METTL26 MFSD2A MMP9 MOCOS MYRIP N4BP2 NAP1L2 NCAPG NEU1 NOP16 NPPB NPR1 NR1H4 NRP1 OCA2 ODF1 OLFML2A OXT PARM1 PCF11 PDE6B PHLDA2 PLCB1 PLCH2 SACK1D SLC23A2 SLC6A2 SNRPD3 SSX2IP ST6GALNAC5 TAX1BP3 TXNDC9 UBE2J1 UBE2S UFM1 ZFP36L2

Column: NIHMS636733-supplement-1.xlsx-Supplementary_Table_7-Unnamed_97
Caption: We searched publically available databases, published reports, and our unpublished sequencing data (**Supplementary Table 1**)
Genes (100): ARPC1A ATP6AP2 AURKC BCL2L12 C1orf122 CAPG CDC14B CDC25A CDC7 CEMIP CHD1L CHST2 CLK2 CMTR1 COX6A1 COX6C CPEB2 CSE1L CSNK2A2 CYP3A7 DAPK2 DDN DXO E2F5 EID1 ENPP4 EXO1 FAF1 FAM110C FAM234B FAM241B FANCG FANCI FCGBP FLT4 FRAS1 GAD1 GCA GEM GEMIN2 GJA1 GNA12 GRIN2A GSAP GSG1L HEG1 HLA-DRB4 HOXC10 HSPA8 IFI35 KCTD3 KLHL7 KPNA6 KRAS LEF1 LEPROT LILRB5 LRRC1 LSS MARF1 MAS1 MCEMP1 MFSD11 MLPH MRPS6 MSC MYCN NAV3 NBEA NDC80 NDOR1 NEIL1 NFIL3 NR1H4 NR1I2 NTF3 NTM OMD OPRK1 OVGP1 P2RX1 PCDHB13 PCMT1 PDGFA PLBD1 PLCL1 POSTN PUM3 SLC38A2 SLC6A5 SPINT2 ST8SIA1 STK38L TIA1 TSR3 UAP1 UCK2 UGT2B15 UQCC3 VEGFA

Column: NIHMS636733-supplement-1.xlsx-Supplementary_Table_7-Unnamed_98
Caption: We searched publically available databases, published reports, and our unpublished sequencing data (**Supplementary Table 1**)
Genes (99): ARPC3 ATP6V0A2 AVPR1B BCL3 CAPN2 CDC25B CDC37L1 CDK1 CIAO1 CISD2 CLSTN1 COPRS COX6A2 COX7A1 COXFA4L2 CPNE3 CSNK1A1 CTDSP2 CZIB DAO DCBLD2 DPYSL3 EBP EIF2AK2 EPHA4 ESS2 EXOSC7 FAM13A FAS FBN1 FETUB FMNL2 FN1 FSCN2 FURIN GADD45B GCC2 GLIPR1 GMPR2 GNAI1 GNAI3 GRP HCK HERPUD1 HLA-E HPCAL1 IARS2 IFI44 KIF21B KITLG KLF4 L1CAM LAMP1 LAMP3 LGALSL LIMS1 LRRFIP1 LYPD1 MARF1 MAVS MAZ MICB MORC4 MSL2 MX1 NDRG1 NEIL2 NELL2 NES NKAIN1 NME5 NRBP1 NRL OGDHL ORC3 OTULIN P2RX1 PAQR6 PDE4A PDE4D PF4V1 PLEKHA5 PLEKHH3 PLGLB2 PLIN3 PPFIBP2 RLIG1 RSRP1 SMARCA1 SMOC1 SPP1 ST8SIA2 SVEP1 TJP3 TMEM258 VAMP2 VDAC1 VPS54 WDR54

Column: NIHMS636733-supplement-1.xlsx-Supplementary_Table_7-Unnamed_99
Caption: We searched publically available databases, published reports, and our unpublished sequencing data (**Supplementary Table 1**)
Genes (92): ARPP19 ATP6V1H B2M BIRC3 C1QBP CARHSP1 CATSPERZ CDC25C CDH11 CDK4 CIB1 CKLF CNNM2 COX6B1 COX7A2 CRISP3 CTH DCAF8 DGKA DUSP1 EGFR ELAPOR1 ELMO2 EPRS1 FAM162A FBXW7 FEN1 FGF4 FNDC8 FST FXR2 GABRA4 GALNT2 GCH1 GNAI2 GNE GNL3L GULP1 HDAC4 HHIP HLA-F HPGD IFI44L ILF2 KLHL7 KRT7 KYNU LAIR2 LGALS2 LIN37 LIPA LSP1 MACF1 MAL2 MCM6 MEX3D MIA2 MKI67 MPPED2 MSRB2 MX2 NDUFAF8 NEIL3 NFE2 NGF NGRN NOL4 NOPCHAP1 NTAQ1 NTM NTRK1 OR2B6 OXCT1 P2RX5 P2RX7 P2RY4 PARP3 PDGFRA PENK PI3 PLK2 PLP1 PODNL1 SMARCC1 SRPK1 SULT2B1 THBS2 TIMCC TLR5 VIM XPOT ZBTB25

Column: NIHMS636733-supplement-1.xlsx-Supplementary_Table_7-Unnamed_100
Caption: We searched publically available databases, published reports, and our unpublished sequencing data (**Supplementary Table 1**)
Genes (95): ABRAXAS1 AFDN ANAPC15 ARRB1 ATR B3GAT2 BIRC6 CARS1 CDC27 CDH3 CDKN2C CIRSR CLDN5 COMMD10 COX6C COX7A2L CTBP1 CTNNB1 DECR1 DIAPH1 DLX2 DUSP6 EHD4 ERCC3 ESCO2 FCGR2B FGF2 FGFR3 FOXG1 G3BP2 GADD45G GANAB GINS1 GNPDA1 GNS GPATCH2 GREM1 GYPC HIF1A HK2 HLA-G HR IFIT1 IPO7 IRAG2 KRT81 LAMC1 LARS2 LGALS8 LIN7C LST1 LUM LYN MAN2B2 MAP3K19 MEPE MIMS1 MLLT11 MREG MTCL2 MYOC NES NLE1 NLRP2 NMUR1 NOL4L NPAS1 NUAK2 OR2B6 PACSIN3 PAIP2B PAN2 PAQR6 PAX4 PBX1 PER1 PIK3CB PLCB1 PLS3 PLSCR4 PPFIA3 PPP2CA PROC SHTN1 SINHCAF SNRPE SRSF4 SYTL3 SZRD1 TBC1D15 THY1 TMEM63A WBP2 YARS1 ZBED11

Column: NIHMS636733-supplement-1.xlsx-Supplementary_Table_7-Unnamed_101
Caption: We searched publically available databases, published reports, and our unpublished sequencing data (**Supplementary Table 1**)
Genes (95): ASAP2 ATXN10 BLK CASP8 CDC42 CDK6 CDT1 CISH CLGN COPG1 COX7A1 COX7B CPTP CTCF CTNNBIP1 CTNND1 DNAJC4 DNASE1L3 EDNRA EIF1AX ENTREP2 ESF1 EXOC1 FARSA FCRL4 FGFBP1 FGGY G0S2 GALNT8 GATAD2A GDF11 GOLGA2 GPI GPNMB GTF2B H2BC5 HAO2 HLA-DRB1 HMCES IFITM1 IGF1R ISG20L2 KIF5C L1CAM LDLR LMAN1 LPGAT1 LSM1 LTB MAOA MAP2K1 MERTK METRNL MMP25 MRPS18B MSMB NAT8 NGF NME1 NOVA1 NPPB NR4A3 NRCAM NTHL1 NUCKS1 OSBP2 P3H2 PAK1 PAX2 PBX1 PCDH17 PCDHB1 PDCD1 PHLPP1 PITPNA PLGLB2 PMP2 PPP2R2A PROC PRODH PRSS12 QTGAL RITA1 SACK1D SMCO4 SMIM12 SNTB1 SRSF9 TES TESC TIMM21 TIMP3 TNFSF4 XBP1 YES1

Column: NIHMS636733-supplement-1.xlsx-Supplementary_Table_7-Unnamed_102
Caption: We searched publically available databases, published reports, and our unpublished sequencing data (**Supplementary Table 1**)
Genes (93): ADGRG1 ASH2L ATXN2L BAX BLM CAST CDC42EP1 CDS1 CDV3 CKS2 CLIP1 COPZ1 COX7A2 COX7C CTNNA1 CTNND2 CTSF DLX4 DNAAF3 DPAGT1 DPYSL5 DTD2 EEF1A2 EIF4E FAM168A FAM3C FBL FEV FIGNL1 FLNA GABRA1 GAMT GBA2 GCLC GEMIN6 GNG11 GOLGA4 GRN GTF2E1 H4C14 HAS2 HOMER1 HOMER3 IGFBP4 IL13RA2 ITGAV LAMC1 LGMN LIN7C LMF2 LRIG1 LSM4 MAP2K4 MAP3K13 METTL5 MICU1 MIDEAS MOGAT2 MSH2 MYB NCAM1 NICOL1 NOL11 NPAS3 NPC1L1 NR1H4 NTM NUDT1 NXPH3 OSGIN1 PACSIN2 PARM1 PCDHB1 PDCD1LG2 PDE11A PDE3A PDIA3 PHOX2B PITPNB PNMA2 POU3F2 PPP6R3 PROM1 PROP1 PXDN SREBF2 SSR1 TFPI TGIF1 TKT TPR YWHAB ZFP36

Column: NIHMS636733-supplement-1.xlsx-Supplementary_Table_7-Unnamed_103
Caption: We searched publically available databases, published reports, and our unpublished sequencing data (**Supplementary Table 1**)
Genes (96): ACKR3 ASL ATXN3 BAZ1A BLZF1 C1orf216 CBLB CDC42EP4 CEACAM6 CEBPG CEP295 CLCN2 CNN3 COQ6 COX7B COX8A CTNNAL1 CUTA DNM1 DRG2 DSPP EFHD1 EIF4G3 ESRRG FAM43A FDPS FGFR1 FLNB GABRA3 GAGE2C GAS1 GFER GINS2 GOLGA8A GOLT1B GPR183 GRB7 GSTP1 HAS2 HBEGF HLA-B HOXA10 HPCAL1 IGSF1 IL33R JTB L3HYPDH LGALSL LHX2 LOXL1 LPGAT1 LSR MAFB MAP3K3 MAP4K5 MAT2A MGAT4B MLLT1 MPP3 MYBBP1A MYCN NID1 NPBWR2 NPEPPS NPFFR1 NRL NUDT3 OPLAH OR2B6 PDCD1LG2 PDE3A PDE6B PDGFD PDXK PGPEP1 PHLDA2 PISD PLD3 POLM PPP1R9A PRC1 PRMT2IP PSG7 PSORS1C1 RAB31 RAPGEF4 RO60 SHFL SSB SUMO1 TASOR2 THSD4 TMEM200B TMEM267 TMEM47 ZFP36L2

Column: NIHMS636733-supplement-1.xlsx-Supplementary_Table_7-Unnamed_104
Caption: We searched publically available databases, published reports, and our unpublished sequencing data (**Supplementary Table 1**)
Genes (94): ASMTL AURKA BAZ1B BMP4 CBS CDC45 CEBPZ CENPV CEP43 CLCN3 CNRIP1 COX7C CP CPOX CUL1 CXADR CXCL8 DNM2 DUOXA2 ECHS1 EGLN1 ELOVL6 ENKD1 EOLA1 ETNK1 FBXL5 FGFR1 FOLR3 GALR2 GBP1 GCA GGA1 GLIPR1 GOLPH3L GRAP2 GRN GTF2A1 GUCY1A1 HBEGF HDAC9 HLA-DMA HOXB6 HPDL IL17RB KDM1A LHFPL6 LIMA1 LRIG1 LRP5 LSP1 LTBP1 MAP3K5 MAT2A MDK MED6 MICOS13 MLPH MPP2 MXRA8 MYEF2 MYEOV NOP9 NPHP1 NPPB NR1D1 NRAS OCA2 OGG1 OR10J1 PCDH8 PDE2A PDE6B PDK1 PEAK1 PIK3C2B PITPNM1 PKN2 PLCB3 PLEKHB2 PPP1R14D PRR16 PRTN3 PSORS1C1 PTPRCAP RAB3C RCAN2 SINHCAF SUMO1 SUMO2 THEMIS2 THSD7A TMEM204 TNC TTC3

Column: NIHMS636733-supplement-1.xlsx-Supplementary_Table_7-Unnamed_105
Caption: We searched publically available databases, published reports, and our unpublished sequencing data (**Supplementary Table 1**)
Genes (94): AURKB BAZ2A C1orf50 CBX4 CDC6 CENPA CERK CLCN6 COL10A1 COX8A CPM CPS1 CUX1 DAG1 DPF1 DUSP1 ECI1 EIF2AK1 ENOPH1 ETV6 FBXO11 FGFR2 FH FOLR2 FOXE1 GBA3 GBP2 GET3 GGCT GIGYF1 GLRX2 GPHN GTF3C2 GTPBP8 GYPC H1-10 HIC1 HLA-DMB HOXB7 HR IL20 ING2 KDM5B LIMCH1 LPCAT4 LSM7 LSS LY9 MALT1 MAPK3 MED13L MEF2C METTL26 MFSD12 MIGA1 MKNK2 MLXIPL MPC1 MPZL2 MYO5C NAP1L1 NCOR2 NPHS1 NR1I3 NR4A3 NSF NSG1 OR2C1 OR7E24 PCP4 PDK3 PF4V1 PFKFB1 PLBD1 PLCH2 PMP22 POLM PPM1E PRG3 PRY PSEN1 PTPRU PUDP PYHIN1 RBM24 RELN SPMIP4 SUZ12 TARS1 TENT4A TMEM44 TRIO TTLL4 TXNRD1

Column: NIHMS636733-supplement-1.xlsx-Supplementary_Table_7-Unnamed_106
Caption: We searched publically available databases, published reports, and our unpublished sequencing data (**Supplementary Table 1**)
Genes (96): ATF2 AURKC BBS9 BSG C1orf174 C1orf52 CBX5 CCDC71L CDC7 CENPC CFL2 CLN3 COL6A2 CPOX CPSF1 CPT1A CXADR DAB2 DBI DPPA4 DYNC1I1 EDNRB EIF3L EPHA2 F5 FBXO28 FGFR3 FOXI1 FRMD6 G3BP1 GDNF GFAP GGH GLP1R GPATCH4 GPR107 H3-3A HCLS1 HERPUD1 HIPK2 HLA-DPB1 HOXD1 HSBP1 HSD11B2 IL27RA INHBA LONP2 LOXL1 LTN1 MAGEH1 MAN1A1 MAOA MAP1A MAPKAPK3 MEGF9 MFGE8 MLF1 MMAA MSR1 NCR1 NCS1 NFYB NT5DC3 NUP107 OAS1 OPN1SW OSGIN1 PADI3 PARP1 PCLAF PDE2A PDZD11 PI15 PNMT PODNL1 PPBP PPIC PPP3R1 PRKG2 PROC PRXL2B PTGIS PTMS PUDP RAB40AL RASAL1 RELN RIT2 SACK1A TARBP1 TCEA1 TNRC18 TSR3 TUSC3 UBAP2 USP32

Column: NIHMS636733-supplement-1.xlsx-Supplementary_Table_7-Unnamed_107
Caption: We searched publically available databases, published reports, and our unpublished sequencing data (**Supplementary Table 1**)
Genes (91): ADGRG1 ADGRL2 ATG12 AZIN1 BCAT1 BICRA BTBD1 C1QBP C1QC C8orf33 CDCA3 CENPE CGN COL7A1 COPRS CPS1 CPT2 CYB5B DAG1 DCAF5 DPYSL4 EGFR EHMT2 EIF4A2 ERCC6L FABP4 FBXO3 FH FOXRED2 GALNT2 GFI1 GINS2 GLS2 GPM6B H3-3B HDLBP HEXA HIPK3 HMGN1 HOXD11 HSPB8 ID2 INPP4B IRS1 KIFBP LRRC37A MAFB MAK16 MAP3K5 MAPK8IP2 MARK2 MGAT2 MGP MOAP1 MOCOS MVP NEIL2 NEUROD2 NMU NUP155 OGN OPRK1 PARP4 PCDHA2 PCDHGA11 PEG3 PFKP PHKB PLBD1 PNRC1 POU2F3 PPIP5K2 PRDM1 PRIMPOL PRKCB PTH1R PTPRR PTPRU PTTG1 RAG1 RGS13 RNLS RRAD RSRP1 TBCE TENM2 THAP11 TSPYL5 U2AF2 UBXN7 USP9X

Column: NIHMS636733-supplement-1.xlsx-Supplementary_Table_7-Unnamed_108
Caption: We searched publically available databases, published reports, and our unpublished sequencing data (**Supplementary Table 1**)
Genes (93): ADISSP ATIC B3GALT5 BCL2 BTN2A1 C2CD2 CDCA7 CENPF CHFR CNDP2 COMMD4 CPT1A CRADD CRAT CYP51A1 DALRD3 DDAH2 DRD2 EHHADH EIF1 ENO1 ETV3 FABP7 FBXW11 FIP1L1 FLRT3 FRAS1 GART GLDC GLO1 GLYAT GPC2 GPR39 GPX2 H1-2 HCAR3 HIF1A HIPK3 HPN HSD11B1 IER3 IFFO1 INPP5F IRX3 KIF11 LRP5 MAN1A2 MAP4K1 MAPK9 MAPRE2 MAST2 MBD4 MICB MPHOSPH8 MRPS6 MYCN NDUFAF8 NGF NIP7 NUP37 NUP98 OR7A10 OSBP2 PADI3 PCNA PDE2A PDK4 PICK1 PLAGL1 POLG2 POLL PPBP PPFIA3 PPP1R37 PRKCG PRL PRXL2B PTPRH PVALB RAB3A RBP4 RDH16 RGS16 RTN1 RTP4 TFIP11 TM4SF1 TRIQK UACA UBE2E2 USP34 VCAN YJU2B

Column: NIHMS636733-supplement-1.xlsx-Supplementary_Table_7-Unnamed_109
Caption: We searched publically available databases, published reports, and our unpublished sequencing data (**Supplementary Table 1**)
Genes (94): ARLN ATP1A1 ATRAID BBLN BCL2L11 BUB1 C1QB CCDC50 CDCA7L CENPI CNOT2 CPNE2 CRAT CREBL2 CRY1 DAZAP2 DCAF8 DHCR24 DSCAM EIF4A1 EMP2 ERO1A EXOSC10 FAIM FBXW2 FLCN FOLR1 GADD45G GEMIN2 GINS1 GLRX GMCL1 GP1BA GPX2 GRAMD4 GRINA H1-3 H1-6 H2AC18 HGF HK1 HSD11B1 HSD17B6 IER5L IFIH1 IRF9 IRX5 KIF2A LRP8 LTB MAP4K4 MAT1A MCPH1 ME2 METTL3 MIMS1 MINPP1 MLH1 MSL2 MYO5B NOL6 NRP2 OIP5 OTOR PAGE1 PAK1IP1 PAQR7 PDE3B PIGR PIK3AP1 PLAT PMS1 POU3F2 PPM1A PPM1H PRG3 PRKCZ PRSS3 PSMB10 QTGAL RAD21 RAG1 RAI1 RELN RHCG RND3 RUNDC3B SATB1 TIA1 TMED10 UCMA VCAN VDAC2 ZNF143

Column: NIHMS636733-supplement-1.xlsx-Supplementary_Table_7-Unnamed_110
Caption: We searched publically available databases, published reports, and our unpublished sequencing data (**Supplementary Table 1**)
Genes (97): ARK2N ATP2A2 B4GALNT1 BCL6 BZW1 C2CD3 C4orf33 C5 CCDC69 CDCA8 CEP57 CLCN3 CNOT4 CRIP1 CROT CRYGD CS DBP DDX17 DIDO1 DTX3 EML2 EPAS1 ESRRA EXOSC8 FAM120A FEM1B FLI1 FOS GBP1 GEMIN6 GINS2 GMNN GNG11 GP1BB GRIP2 GTF2E1 H1-4 HBE1 HIPK1 HLA-DMA HMGA1 HMGA2 HSD17B2 HTRA3 IFITM1 IFRD1 ISG20 ISOC1 KIF5B LZTFL1 MALL MAPK6 MAT2A MEIS2 MFAP4 MGP MICAL2 MPDZ MPV17 MSRB2 N4BP2L1 NEU1 NOLC1 NUP153 OR1F1 PAGE4 PAPOLA PDCD1 PDE4B PIK3CG PLCH2 PLK2 PMS2 PPBP PPM1E PPP1R10 PRODH PRY PTGDS PTPRO PTX3 RAMP3 RAN RASGRP1 RETN RPS6KA3 RTP4 RYR2 SCG3 TBC1D31 TIAL1 TNFSF10 TOR4A VMP1 WDR59 ZNF165

Column: NIHMS636733-supplement-1.xlsx-Supplementary_Table_7-Unnamed_111
Caption: We searched publically available databases, published reports, and our unpublished sequencing data (**Supplementary Table 1**)
Genes (96): ADGRA2 ATP2C1 BAG1 BCL7A C5orf15 CARNMT1 CCDC174 CDH24 CHAF1A CNIH4 CNPY2 CRY1 CRYL1 CSF2 CYB5A DCT DDX3Y DOCK11 E2F1 ENPP2 EPHX1 ETFB FADS2 FEM1C FLT3 GAL3ST1 GJA1 GKN1 GLI2 GNB3 GP6 GRIPAP1 GTF2H1 H4C3 HECTD1 HK2 HLA-DOA HMGB2 HMGCS2 HSD3B2 HYCC2 ICAM2 IFT57 IGFBP4 JAK2 KAZN KIFAP3 MAML1 MAN1A1 MAST2 MEST MGAT4A MINPP1 MORC4 MSMB MSX1 MTMR3 MTOR NACAD NECTIN3 NFIL3 NREP NT5DC3 NUP42 PAPSS1 PAX4 PDCD2 PDE9A PGP PIK3R1 PLLP PLSCR1 PPP1R15A PPP2R5B PROM1 PROP1 PTGS2 RAB5IF RALYL RARRES2 RBP4 REEP1 RGS4 RHEB RYR1 S100A10 S100A7 SCG5 TIMM21 TM9SF4 TPM4 TRMT13 WNT5A WWC1 XYLT1 ZNF468

Column: NIHMS636733-supplement-1.xlsx-Supplementary_Table_7-Unnamed_112
Caption: We searched publically available databases, published reports, and our unpublished sequencing data (**Supplementary Table 1**)
Genes (93): ATP5F1B BAGE BET1 C5AR2 CARD19 CCDC92 CDK20 CHEK1 CNTN2 COBLL1 CS CSF3 CSNK1A1 CYB5B DDOST DDX42 DOP1B E2F4 ELP6 EP400 ETS2 F2RL2 FAM171B FAM174C FLT4 FMR1 GALNT14 GASK1B GCFC2 GLDC GLRX2 GNPAT GNRH2 GPR18 GTF2H4 HBEGF HLA-DPB1 HMBOX1 HMGA2 HMGXB4 HNRNPDL HNRNPU ID2 IFITM1 IGL IL20 KCNJ3 KHDRBS3 KPNA2 MAOA MBD2 MIPEP MKNK1 MOCOS MPZL2 MTHFD1 MXI1 MYCBP MYH10 NAT1 NFKB2 NUDCD1 ODF1 PDGFRA PFN2 PGK1 PHLDA3 PIK3R3 PIWIL1 POLE3 POPDC2 PPP6R1 PRB4 PTPRH PTPRR RAB1A RARS1 RBM17 RCAN2 RGS6 RNASE1 RPL13A S100A12 S100A2 SCGB1A1 SCN1B SMIM3 TP53BP2 TUBB WWOX XBP1 ZBED8 ZNF551

Column: NIHMS636733-supplement-1.xlsx-Supplementary_Table_7-Unnamed_113
Caption: We searched publically available databases, published reports, and our unpublished sequencing data (**Supplementary Table 1**)
Genes (90): ATP5MC3 BARD1 BFSP1 C19orf44 C9orf43 CALHM6 CCL2 CDK7 CHEK2 COG5 COL1A2 CSRP2 CST1 CYB5A CYB5R3 DDX3X DEK DNPH1 DRAM1 EDIL3 EPS8L1 F11 FABP3 FAM229B FNBP1 FTO GALNT3 GLO1 GLS GOLT1B GP2 GPR19 GPRC5B GTSE1 HLA-DQA2 HMGCS1 HMMR HMOX1 HNRNPU HOMER3 HOXB13 IFITM2 IFNA8 IGLL1 IMP4 KDM1B KIF3A KRIT1 MAP3K9 MEF2C MEPCE MOCS2 MRPL22 MST1 MSX2 MYB MYL12A MYO9B NECAP1 NIN NXNL2 OGFRL1 PDIA5 PGD PHB1 PKLR PNMA3 PON2 PPRC1 PRDM1 PRG2 PTGFR PYHIN1 RAB3A RBM3 RBMXL2 RDH5 RRAD S100A7 SARM1 SCG2 SCN2A SDS SINHCAF SLC39A10 SMIM20 SPACA9 TPR UBA1 ZNF83
